Paper: PMC8331109
Source: Rummagene, which extracts columns of genes from supplementary tables. Genes are given as human symbols even where the study used another organism, and not in the table's order.

Column: dddt-15-3331.nxml--Target
Caption: were obtained. Molecular docking results showed that all combinations presented with appreciable binding results (**Table 2**)  Docking Results of the Key Compounds with the Key TargetsKDREGFRPIK3CGAKT1VEGFA
Genes (5): AKT1, EGFR, KDR, VEGFA, PIK3CG
